Paper: PMC8367004
Gene lists read by software from the paper's tables and supplementary files (Rummagene). Names were converted to human gene symbols, whatever the organism studied; row order is not kept.

Column: pone.0251323.s002.txt--ID
Caption: (TXT)  Click here for additional data file
Genes (862): LCT, ADCY2, PTGIS, PTEN, CA2, ADI1, CYP2C8, GSTP1, GMPS, ACADSB, BDH2, CA5A, PDE9A, CYP1A2, HYI, GNMT, ACAT1, ECHS1, FMO4, MTHFD2, PFKFB2, HMOX1, TPMT, MGAM, IL4I1, GCDH, HADHA, EHHADH, ADH1C, POLR2I, CD38, PLCB1, ALDH2, POLD4, GPX4, NAT2, GGT7, NADSYN1, RRM1, GLS, DNMT3A, GDA, PNPLA4, AGXT, GMPPA, RDH8, PIK3CB, CYP2D6, GCLM, PNMT, POLD3, DGKB, LIPF, ASAH1, ADCY4, PGM2, TREH, ALDH1A1, PGM1, GATM, DHDH, DLD, AFMID, ADH6, AMT, UROC1, PIP5K1B, POLR3A, UGT1A1, SPHK1, PLCD3, HEMK1, AKR1A1, INPP4B, POLR3B, PLA2G2E, UGCG, ADCY7, DCTD, UPB1, CES2, LCMT1, NEU1, DLAT, ENPP6, SULT1A2, PDE6D, LAP3, MTMR2, PDE8A, CHST12, BLVRA, NANP, ACACB, OGDH, MINPP1, SMPD1, IDO1, PDE11A, CERK, CA5B, COX10, HMGCL, MBOAT2, MIF, GALK2, PRDX6, DCT, LPL, INPP5K, CANT1, AMPD2, CKMT2, HDC, GGCT, PLA2G1B, GSTM5, ACSM1, BAAT, CYP4F2, OXCT1, PGM2L1, SMPD2, POLR1B, NME6, NPL, NPR2, PDE6C, ACO1, PCCB, MAT2B, ACOX3, TYR, MTAP, ACER1, CYP1B1, HK3, AANAT, NPR1, L2HGDH, POLR1E, LDHA, MTMR7, ENPP2, RRM2, POLR3G, UPP1, PFKFB3, CA7, TPH2, GMPR2, MCEE, PDE4B, NEU3, LPCAT3, POLE2, PLCG2, SULT1A1, POLD1, ACSL5, AMPD1, CMAS, DEGS2, CPT2, MGST2, POLD2, ASMT, HADHB, GUCY2F, POLR2C, CDS2, MTHFD2L, PDE10A, GK2, G6PD, ALAS2, EPHX2, NIT2, KHK, CES5A, ADH4, GLUL, POLR1C, ADSS1, GLUD1, CA4, ENTPD6, CHAT, SRM, ENPP7, MDH1, PIP5K1A, AGK, NMRK1, CSAD, PYGB, NUDT12, PAFAH1B1, PTDSS2, IDO2, ENPP1, PDE1C, PFAS, BDH1, UGT2B15, PIP4K2C, AACS, PFKP, BST1, ADCY10, ME3, POLR2D, TYMS, AK7, HAAO, HAL, MLYCD, FTH1, SMS, RDH10, OTC, PDHB, CYP1A1, GPT2, POLR2L, IDH2, PRODH2, ACOT12, PCYT2, GNPDA2, OXCT2, GYS2, PDE3B, PI4KB, ACSS2, FHIT, UCK1, NNMT, SPHK2, CPS1, OCRL, SI, PNPT1, DGKI, CYP26A1, DDC, SRR, GSTA1, HK1, PCYT1B, CYP4F3, GPAM, MMAB, AGXT2, UGT8, POLR2F, CA9, GNPNAT1, AOC3, ADCY3, AADAT, SUOX, FMO1, ALDH9A1, ALOX15, HAO2, PRPS2, RDH11, ENOPH1, MAOA, MBOAT7, DGKE, FTCD, HADH, PDE7A, NANS, ACP1, HMGCS2, ASPA, POLR2B, LYPLA1, PDHA1, CDIPT, SUCLG2, ODC1, GPX3, PGP, CAD, ALDH5A1, HEXB, ACADVL, PAFAH2, CPT1C, NT5C, B4GALT1, GAD1, PYCR1, CDS1, GPI, UGT2B17, ASNS, PCK1, INPP5B, TAT, PIK3CD, SULT1E1, CHIT1, GART, NAT1, GOT2, PDE8B, PIK3C3, PFKFB1, B4GALT6, DNMT3B, ALOX12B, ALOX5, GGT6, TPH1, GBA3, FPGT, MAT2A, ALDH3B2, ALLC, LDHD, LDHC, ALDH1B1, PLA2G2D, NT5C2, CYP4A11, SEPHS1, PDE6A, POLR1D, HMBS, GALE, PRPS1, GLDC, NME7, PLA2G4A, CYP2U1, PHPT1, CMPK2, PDE2A, POLE3, CYP2C19, ME1, GCLC, RDH16, NMNAT2, PRPS1L1, ACSL3, TXNDC12, CYP2E1, LPGAT1, PHOSPHO1, ADH1B, PLA2G15, ADH1A, HMOX2, PLCB3, GPX2, AK3, AOC1, DPYD, GRHPR, PNLIPRP1, POLR2G, TRDMT1, G6PC2, NAMPT, SPTLC1, POLR2H, PSPH, CBS, FBP2, GOT1, CDA, ALDH6A1, TRMT11, MGLL, PLCB2, GPX5, GGT5, CKM, ACSM5, ACP2, ADCY8, OPLAH, IPMK, NNT, DEGS1, ACYP1, AK1, KMO, TXNRD2, GMPR, ADH7, ACP3, PIP4K2B, SPTLC2, SHMT1, CNDP1, POLR2K, ME2, PMM2, UCKL1, SUCLA2, AMDHD1, NUDT2, ALAD, HGD, PTGES, GBE1, MTMR6, ACO2, GALC, TYMP, ADA, GSTA3, PDE1B, INPPL1, BLVRB, NUDT5, METTL6, ADPRM, GLUD2, DNMT3L, ENTPD1, ENTPD5, GLO1, P4HA1, CYP2C18, PTGS1, HEXA, AGL, HCCS, ALDH3A2, PNLIP, EPHX1, POLR3K, AK5, PIK3C2A, GPD2, HAGHL, PLA2G12B, GPAT2, CHST13, SGPP2, PYGL, POLR3GL, PLA2G2F, CYP2F1, NT5C3A, ALDH18A1, UGT2A3, CBR1, CPT1A, PKLR, APRT, POLR2E, PDHA2, IMPDH2, P4HA3, AHCYL1, PTDSS1, SGMS2, UPRT, GSTM3, HAO1, ADCY9, PAPSS2, HPRT1, PFKFB4, ASL, CA12, RDH5, ECI2, PLA2G7, KYNU, PYGM, PNP, ACAT2, MGST3, PIK3CG, GUCY2C, FMO2, PDE6B, PAICS, NOS3, UMPS, GSTO2, GCAT, RENBP, PFKM, CPOX, NME4, PGD, CYP3A5, GAD2, CA6, CYP2B6, APIP, ALDH1A3, TBXAS1, NEU2, POLE, CA14, CYP26B1, AKR1B1, ACSL1, PC, PMM1, ADSS2, RDH12, GSTM2, CYB5R1, DHODH, RPE65, GNPDA1, CA8, NAGS, PPOX, UGP2, CRLS1, MBOAT1, ARG2, LCLAT1, GSTK1, NME5, IMPDH1, DGAT1, GGT1, POLR2A, POLR3D, CA1, TH, GSTM4, DGKZ, POLR2J2, GMDS, MGST1, SCLY, PEMT, UGT2B4, PTGS2, BHMT, PNLIPRP2, ACAA2, AGPAT3, CTPS1, ACADS, ALDH3A1, NT5M, LTC4S, AKR1C1, DTYMK, LPCAT1, LPCAT2, PLD2, GSTA4, PTGDS, TK1, GPT, RETSAT, ARG1, DCK, AGPAT2, CYP2C9, ACSM2A, IDH1, CYB5R3, PGS1, PLA2G6, PCK2, ADCY6, ACMSD, SGMS1, NMNAT3, UGDH, PAFAH1B3, PLCD1, PLA2G2A, UXS1, WARS2, EARS2, MARS2, CBR3, MDH2, FLAD1, INPP5E, CHKB, ACP5, MPI, NMNAT1, QPRT, INPP1, GFPT1, CMPK1, ACADM, ACSL4, CTPS2, CAT, UROS, INPP5J, CEL, ISYNA1, PRIM1, ALDOC, PLA2G3, FECH, LALBA, DMGDH, POLA1, GSTM1, CYP2A6, NADK, DGUOK, POLR1A, TDO2, METTL2B, PLD1, ADCY1, FAH, AGMAT, TPI1, GK, SGPL1, ENPP3, DAO, PLCZ1, PLA2G5, LYPLA2, CA3, ACADL, CYP2S1, PDE1A, PLCE1, ENTPD2, ADCY5, GPX7, SULT2B1, CDO1, ALDH1A2, HIBCH, PTGES2, GUCY1A2, UROD, PDE3A, CS, IMPA2, BPNT1, RRM2B, POLE4, PCYT1A, ALAS1, GPD1, PIP5K1C, GSS, PGM3, CYP2A13, TK2, ACAA1, ETNK1, NME3, COMT, AMPD3, LPCAT4, AHCY, LIPG, LDHAL6A, RFK, CKB, AGPS, PDE5A, HPD, EPRS1, DGKG, CYP3A43, ANPEP, CHST11, SAT2, AK2, PLCB4, SARDH, XDH, ADK, PAFAH1B2, GALK1, GNPAT, CYP2J2, PLCG1, POLR2J, NOS1, LDHAL6B, PAPSS1, GSTT2, SDS, NAGK, GFPT2, LCAT, ETNK2, GUK1, GAL3ST1, CHPT1, LCMT2, PPAT, PIP4K2A, ALOX12, PDE7B, MTHFD1, PDE4D, CYP2A7, B4GALT2, DGKH, LIPC, SORD, MPST, AZIN2, UAP1, POLR1H, CYP3A4, COX15, HAGH, NEU4, ITPK1, HNMT, GANC, MTHFD1L, PIKFYVE, ALDH3B1, POLR3C, ARSA, UGT1A6, AGPAT1, CTH, DBH, HK2, ACSL6, DHRS3, POLR3F, ACSM3, ITPA, AGPAT4, AKR1C4, ATIC, ENTPD3, SGPP1, ACER3, GFUS, GYS1, HPGDS, DPYS, CHIA, GCK, MTR, WARS1, SUCLG1, GSTZ1, NOS2, TXNRD1, SYNJ2, CP, DNMT1, AMD1, ALDOB, TYRP1, KDSR, GPX1, FMO5, IMPA1, SHMT2, FBP1, OGDHL, MAOB, UPP2, GAMT, NUDT9, DDO, GUSB, ACY1, GPD1L, ENTPD4, AHCYL2, ABAT, DGKA, GAA, NT5C1A, INPP4A, TPO, ACACA, SAT1, GSTO1, NT5E, PIK3CA, PSAT1, AOX1, ALDOA, GALT, ALDH4A1, ACOX1, ADO, SMPD3, PFKL, SEPHS2, DGAT2, IPPK, PHGDH, MTMR1, PI4KA, GLA, PLCD4, MAT1A, DGKQ, PNPLA3, MIOX, ECI1, DGKD, PLA2G12A, AOC2, FMO3, GNE, CHKA, POLR3H, AKR1C3, SYNJ1, ADH5, ACSS1, INMT, PIK3C2B, UGT2B28, ASS1, ACSS3, CHDH, HMGCS1, PDE4A, ACY3, PRIM2, OAT, DUT, ALDH7A1, FADS2, GUCY2D, PIPOX, GLYCTK, ADSL, AKR1B10, PCCA, ACP6, GSR, LDHB, ITPKA, PKM, DHRS9, ITPKB, POLA2, PIK3C2G, G6PC1, ALOX15B, INPP5A, ACHE, NME1, GLS2

Column: pone.0251323.s003.txt--id
Caption: (TXT)  Click here for additional data file
Genes (939): ACMSD, NANS, UGT1A7, DHRS9, LDHAL6B, HNMT, ENPP2, CYP4F2, PCK1, AGPAT4, FTCD, LDHB, PTEN, AMPD2, PDHB, NT5C, ENTPD5, PDE5A, CS, CA5A, ENTPD6, CYP26C1, NANP, TYRP1, CYP2B6, IDH2, ALDH3A2, AK1, SRM, AMPD3, BHMT, FHIT, ACER3, TKFC, NAT2, HK2, CPT1C, MLYCD, EPRS1, ACP3, DNMT1, LIPG, PPAT, TPH2, TK1, DHDH, TBXAS1, PFAS, UPP2, ACADSB, DHRS4L2, GCLM, ALOX15, GSTA3, GAD1, OGDHL, ADCY5, ADI1, CSAD, SRR, TXNDC12, URAD, GYS1, LPL, ASNS, CDIPT, HCCS, UXS1, PLA2G4B, PAH, GPT2, DGKZ, NME2, DAO, CA3, MAOB, PLD2, SI, CYP2F1, HAAO, GUCY1A1, ACACB, UCK2, CDA, CDS2, ACO2, UGT1A9, GSTP1, ACP4, CYP2A7, CA14, SULT1A1, HMGCS1, PRODH2, PRODH, GGCT, ADCY8, ACAA2, LCLAT1, PIP5K1A, GNPAT, NOS3, DDO, PFKFB2, AKR1A1, CBR3, ECI2, GOT2, ALDH5A1, AGL, MAT2B, PAPSS1, ACSM1, CPT2, CHST11, FMO3, WARS2, POLR2H, ITPKA, RETSAT, COX10, AMDHD1, GUK1, POLD3, GPX4, GSTM4, PFKM, UGT2B15, LYPLA1, GGT1, UGT2B11, ALAS1, P4HA2, GPAT2, TDO2, OGDH, AGPAT3, SPHK2, DCTD, UMPS, KHK, DHODH, PDE6D, NIT2, NEU1, NT5E, SORD, BUD23, ADK, POLR2F, GSTK1, ENTPD3, HIBCH, CHKB, GUCY2D, ACAT1, POLR2B, PLA2G3, ENPP6, PTGS2, MBOAT7, GPD1, DGKE, GLYCTK, ENTPD4, HMGCL, ADO, MGST2, PLA2G2F, HADHB, SDS, IMPDH2, NAGS, FMO5, PLPP2, LAP3, B4GALT6, PLD1, SUCLG1, PIK3CD, ME2, POLR1C, POLA1, DEGS2, SMPD3, NT5C1B, GPAT3, BDH1, SGMS2, PDHA1, GSTA4, CHAT, ADH4, PRPS1L1, ME1, POLR3F, CPT1A, RFK, HADH, PIK3C2B, SYNJ1, CHST12, CA9, MBOAT1, POLR1B, L2HGDH, PCCB, MTMR1, ALAD, DMGDH, CERK, AGMAT, RRM1, LYPLA2, PNLIPRP2, FMO2, APIP, CYP3A5, PDE1C, GLUL, INPP5B, HEXB, PTDSS1, LDHA, NME3, PDE10A, TRMT11, AK2, LCMT2, PFKFB4, RPE65, PTGIS, MARS2, UGT1A5, POLR2J2, CTPS2, GMDS, PLCD1, CHDH, PIPOX, PAPSS2, CA1, GSTO2, PTGES2, PIK3CB, AMY1A, AANAT, ADSL, G6PC1, NME4, PTGES, TK2, UGT1A6, GGT6, GSTM1, ACER1, AOC2, AGPAT2, CEL, ADCY10, POLR2D, ACSS1, DLD, ME3, PLCZ1, ADPRM, CHST13, PSAT1, DGKG, GPX1, GUCY1A2, PAFAH1B2, GFPT1, AMY2B, CYP4A22, ACSL3, AOC3, ABAT, LCAT, GPX6, BLVRA, GART, GSTO1, GPT, INPP5K, NUDT12, KDSR, NEU2, ADH1C, GALK1, AKR1C3, PLCE1, ALDH4A1, PNPLA3, GCAT, GSTT2, MTHFD2, ACAT2, POLR2A, PLA2G5, FBP1, INPP4A, SARDH, AK7, KYNU, GNMT, CYP2C19, LCMT1, CES2, AWAT2, ACSL1, PLA2G15, QPRT, CKMT1A, ASAH1, RDH10, CYP3A7, ALDH18A1, MDH2, MBOAT2, GFUS, CKM, CYP2A13, CA4, AK4, CES5A, LTA4H, PGD, ARG2, NNT, INMT, HAGHL, BPNT1, POLR1D, AK3, PLA2G1B, ADCY1, ETNK2, B4GALT2, AOX1, ADH7, AADAT, PDE3B, ARSA, SPTLC2, PLA2G2A, ACSM5, DDC, CYP3A4, GSR, PDHA2, GLUD2, PDE1A, ALDH3A1, MGST3, EHHADH, SMPD1, UGT2B17, SEPHS2, PCYT2, PRIM1, NNMT, ADA, CYP4A11, ALDH6A1, PDE2A, HMOX2, ALDH1A3, PLA2G10, SUCLG2, POLE3, PLCG1, MGST1, PDE9A, GLS, AK5, GNPNAT1, PPOX, MINPP1, LIPF, PDE4A, POLR3D, PLA2G12A, PIK3C2G, ASL, ALOX12, GMPR, EARS2, GPX2, PI4KB, GRHPR, POLD2, TYMP, INPP5A, PI4KA, PCK2, ADH5, AGPS, DEGS1, GUCY1B1, PLCB1, MIF, GALT, GANC, ADH6, POLR3B, HMOX1, ACYP2, ACSL4, ENTPD2, ADSS1, UGT1A4, HAO2, TPI1, LRAT, AKR1C1, MAOA, POLA2, ALDH7A1, CDO1, CYP26A1, INPP5E, DBH, MTMR6, HGD, CES1, CKMT1B, GOT1, INPPL1, UGCG, MAT1A, UGT1A1, ENPP3, PLA2G2C, ACSS3, PIK3CA, FMO4, ALDH1A1, FAH, POLR2I, AMY2A, PIP4K2B, UGT1A8, UGT2A3, PIK3C2A, GYS2, GALK2, PDE8B, POLR2C, GBE1, BST1, METTL6, POLR3A, PCCA, CYB5R1, AHCYL2, HDC, DGKH, ARG1, PLCG2, POLR1A, PIP4K2A, ALAS2, PDE4B, MTHFD1, PGS1, NME1, ALOX5, BLVRB, NPR2, SAT1, ACP5, LTC4S, MPI, NEU3, PAFAH2, UGT2B28, LALBA, CYP1B1, ALDH3B1, ALDOB, GSTA2, PKM, PDE8A, RRM2B, COX15, SYNJ2, CA6, LDHC, GMPPB, SMPD2, FECH, GK2, SGPP1, TXNRD2, SULT2B1, DPYS, LPCAT3, CPOX, PLPP1, BAAT, TPO, AGXT2, ADCY2, SEPHS1, CD38, RDH8, RDH11, SUCLA2, METTL2B, MDH1, CDS1, OPLAH, PRIM2, PHPT1, ACY1, NT5C3A, PLCB2, CYP2S1, NAA80, GUCY2F, SHMT1, AHCY, PCYT1B, NT5C2, PAFAH1B1, ACOX1, HK3, PRDX6, P4HA3, ALDH1B1, MTR, PMM1, NMNAT3, EPHX2, HMGCS2, GBA3, PIKFYVE, GUSB, GPI, GAD2, DCK, CKMT2, GLDC, UAP1, PDE6B, TYMS, NEU4, CA8, PLCD3, OXCT1, CRLS1, ASPA, UROS, NADK, GAMT, HAL, G6PD, TPMT, POLE2, AOC1, POLE4, POLR1E, SULT1A2, NPL, IDH1, IMPDH1, GSTA5, ADH1A, SGMS1, PIK3CG, POLE, ENPP1, OXCT2, CPS1, GPX3, PNPLA4, SULT1A4, PLA2G4E, POLR2G, ASMT, ADSS2, GALE, PNLIPRP1, UGT2B4, GALC, POLR2K, NT5C1A, GAL3ST1, ALDH1A2, TAT, PFKFB1, PLA2G2E, CYP2U1, OCRL, POLD1, PLA2G4A, AMT, PTGDS, POLR3C, SMS, ALDOA, ECHS1, IPPK, PMM2, CHIT1, NUDT5, IMPA2, IDO2, AGK, WARS1, NOS1, PLA2G6, PC, PGM3, CYP2J2, INPP5J, SGPL1, MTAP, CTPS1, FADS2, HYI, GPD2, BDH2, HPRT1, TYR, FTMT, ACSM4, PIP4K2C, CAT, GSTM5, CANT1, AGXT, PLA2G2D, NME1-NME2, CHPT1, ALDOC, PCYT1A, ACADS, MTMR2, AKR1B10, SMPD4, ACP2, GLS2, ALOX12B, PGM2L1, POLR3G, PDE3A, MMAB, CA12, AACS, ADCY3, TPH1, TREH, PHOSPHO1, IPMK, CBS, CYP26B1, MTHFD1L, ACSM2A, MIOX, DHRS3, DGKI, CYP2C9, GMPPA, IMPA1, ASS1, CYP2A6, PDE11A, PFKFB3, PAFAH1B3, NADSYN1, ADCY6, GPAT4, ACAA1, LPGAT1, FLAD1, ACY3, AKR1B1, PLCB3, PHGDH, ALOX15B, PFKP, LPCAT2, JMJD7-PLA2G4B, GPD1L, APRT, ANPEP, AHCYL1, ACSM3, NMRK1, POLD4, ACSL6, DGKQ, ENOPH1, PNMT, PLPP3, GLUD1, GSTM3, PTDSS2, DCT, PDE1B, PIK3C3, POLR2E, MAT2A, ACHE, PNP, ACOX3, LPCAT1, OTC, ALDH3B2, PFKL, GAA, FMO1, POLR3GL, ACOT12, PDE6C, TXNRD1, AGPAT1, CTH, CYP1A1, UCKL1, PIP5K1B, DNMT3L, SPTLC1, CYP3A43, PDE4D, GUCY2C, ADH1B, IDO1, UGT8, FBP2, PKLR, SGPP2, CYB5R3, FPGT, UPP1, GLA, SAT2, RDH5, ITPK1, ACYP1, ADCY7, ATIC, TH, CBR1, ENTPD1, HPD, ACSL5, PYGM, CMPK1, GMPR2, NMNAT1, HEXA, UGP2, ENPP7, AMY1B, LDHAL6A, HPGDS, MGAM, NUDT2, ALLC, GSTZ1, POLR2L, PNLIP, UGT1A10, AMPD1, LIPC, B4GALT1, HMBS, ACO1, PGM1, UGDH, NUDT9, UPRT, POLR2J, UROC1, GGT7, PSPH, ACACA, GCLC, ISYNA1, HADHA, MPST, GSTA1, PNPT1, DGAT2, NME5, XDH, GNPDA1, GDA, MCEE, ASAH2, DHRS4, PLCB4, ALDH2, ALDH9A1, RENBP, CA2, PTGS1, GSTM2, UCK1, CYP1A2, CKB, PRUNE1, ECI1, CA13, AFMID, PYCR3, AKR1C2, UGT2A1, PRPS1, MTHFD2L, PIP5K1C, CMAS, PLA2G7, PDE7A, HAGH, TRDMT1, DTYMK, HAO1, NME7, DLAT, GATM, DNMT3B, SCLY, DGAT1, GPX5, PDE6A, GFPT2, ITPA, SULT1E1, PLA2G12B, GCDH, CA7, NPR1, P4HA1, PDE7B, GPAM, PYGB, AMDHD2, EPHX1, MGLL, ADCY4, ACER2, POLR1H, MTMR7, POLR2J3, ACADVL, ETNK1, INPP4B, PYCR2, NT5M, RRM2, PEMT, ACADL, PLCD4, NOS2, LDHD, CYP4F3, POLR3H, POLR3K, CP, UGT1A3, GNPDA2, NAGK, CNDP1, OAT, DGKA, CYP2C8, PYCR1, SPHK1, PGM2, GCK, HK1, PISD, DGKD, CYP2E1, PYGL, GGT5, GK, LCT, ACP6, ODC1, INPP1, ACSS2, DGUOK, KMO, RDH12, RDH16, NAT1, NMNAT2, ACP1, ITPKB, NAMPT, ADCY9, DUT, GSS, AMY1C, NME6, SUOX, DNMT3A, GMPS, CYP2D6, G6PC2, GNE, GBA1, LPCAT4, PRPS2, AMD1, CAD, CYP2C18, GLB1, CMPK2, DGKB, CA5B, UROD, SULT1A3, CHIA, IL4I1, FTH1, GPX7, HEMK1, AZIN2, AKR1C4, SHMT2, COMT, UGT2B7, PGP, CPT1B, BCO1, GLO1, ENTPD8, UPB1, UGT2B10, CHKA, ACADM, PAICS, DPYD
